Gene lists read by software from the paper's tables and supplementary files (Rummagene). Names were converted to human gene symbols, whatever the organism studied; row order is not kept.

Genes (6): OTUB1 USP10 USP11 USP47 USP5 USP9X
Column: 41419_2025_8017_MOESM1_ESM.docx-0-Target

Genes (361): ABHD12B ACTB ACTC1 ACTN4 ACTR2 ACTR3 ADAR AHCY ALB ALOXE3 AMOT ANXA2 AQR ARF4 ARGLU1 ARPC1A ARPC1B ARPC2 ARPC3 ARPC4 ASF1A ASNS ATAD3B ATP1A1 ATP2A2 ATP5F1A ATP5F1B ATP5F1C AURKAIP1 AVPR1B BAG2 BCLAF1 BLM BOP1 BYSL C1orf35 CAD CALML5 CAPZA1 CAPZA2 CAPZB CAT CAV1 CCT4 CCT7 CDC5L CEP290 CHTOP CIDEA CLINT1 CLTC CNOT1 COPB1 CPS1 CRNKL1 CSE1L DBN1 DCD DDX17 DDX20 DDX21 DDX3X DDX41 DHX15 DHX30 DHX9 DKC1 DOCK7 DSG1 DSP DYNC2H1 DYNLL1 EEF1A1 EEF1G EEF2 EFHD2 EFTUD2 EIF4A1 EIF4A3 EIF4G1 ELAVL1 ENO1 ETFB FAM133A FARSA FASN FAU FBL FLG2 FLII FLNA FLNB FMR1 FUS GAR1 GEMIN4 GLYCTK GNAS H1-3 H2BC11 HNRNPA0 HNRNPA1 HNRNPA3 HNRNPC HNRNPF HNRNPH1 HNRNPK HNRNPL HNRNPM HNRNPR HNRNPU HRNR HSP90AA1 HSP90AB1 HSPA5 HSPA8 HSPA9 HSPD1 IGF2BP1 IGF2BP3 IGLL5 IL4 ILF2 ILF3 IMMT IPO5 IRS4 ITPR1 ITPR2 ITPR3 JUP KHDRBS1 KPLCE KPNA2 KPNB1 KPRP KRT1 KRT10 KRT14 KRT16 KRT17 KRT18 KRT19 KRT2 KRT5 KRT6A KRT6B KRT73 KRT77 KRT78 KRT8 KRT80 KRT9 LDHB LIMA1 LRCH3 LRRFIP2 LUC7L2 MACROH2A1 MAD2L1 MATR3 MDN1 MFN2 MPRIP MRPS26 MT-CO2 MTREX MYH10 MYH14 MYH4 MYH6 MYH9 MYL6 MYL6B MYO18A MYO1B MYO1C MYO1D MYO1E MYO5A MYO5B MYO6 NCKIPSD NEK11 NEXN NKAP NPAT NPM1 NUCLEOLIN PABPC1 PALS1 PARP1 PCMT1 PGAM5 PHGDH PIP PKP1 PLEC POTEF PPP1CA PPP1CC PPP1R9B PRKDC PRMT5 PRP4K PRPF19 PRPF8 PTBP1 RAB10 RAB13 RAI14 RALY RBM12B RBM22 RBM39 RBMX RIF1 RNPS1 RP9 RPL10 RPL10A RPL13 RPL13A RPL14 RPL15 RPL17 RPL18 RPL18A RPL19 RPL21 RPL23 RPL23A RPL24 RPL26 RPL27 RPL27A RPL28 RPL29 RPL3 RPL32 RPL34 RPL35 RPL35A RPL36A RPL37 RPL37A RPL38 RPL4 RPL5 RPL6 RPL7 RPL7A RPL8 RPL9 RPLP0 RPN1 RPN2 RPS10 RPS11 RPS13 RPS14 RPS15 RPS15A RPS16 RPS18 RPS2 RPS23 RPS24 RPS25 RPS27 RPS27A RPS3 RPS3A RPS4X RPS5 RPS6 RPS7 RPS8 RPS9 RUVBL1 S100A14 S100A8 SAFB2 SEC11A SF3A1 SF3A2 SF3A3 SF3B1 SF3B2 SF3B3 SFXN1 SLC16A1 SLC25A11 SLC25A13 SLC25A3 SLC25A5 SLC25A6 SLK SMU1 SNRNP200 SNRNP70 SNRPB SNRPD1 SNRPD3 SNW1 SPATA7 SPRR1B SPRR2G SPTBN1 SREK1IP1 SRRM2 SRSF1 SRSF3 SRSF6 SRSF7 STAU1 SUGP2 SUMO3 SURF4 SVIL SYNCRIP TAF15 TCP1 TECR TGM1 TLK2 TMCO1 TMOD1 TMOD2 TMOD3 TMX2 TOM1 TOP3A TPM1 TPM3 TPM4 TRA2A TRA2B TRIM21 TSPYL2 TUBA1A TUBA1C TUBB TUBB2A TUBB4B TUBB6 TUFM TWF1 U2AF2 UBR5 USP47 VCP VIM VN1R5 XPO1 XRCC5 XRCC6 YBX1 YTHDC1 YWHAZ ZCCHC17
Column: 41419_2025_8017_MOESM2_ESM.xlsx-PP1α_alone-Unnamed_11

Genes (711): AAR2 AARS1 AASDHPPT ABCE1 ABCF2 ABHD12B ACBD3 ACLY ACTB ACTC1 ACTR1A ACTR2 ACTR3 ADAR ADH5 ADSS2 AGK AGPS AHSA1 AIFM1 AIMP1 AIMP2 AKAP1 AKAP11 AKAP8L ALB ALDOA ALOX12B AMOT ANAPC7 ANKFY1 ANKRD17 ANKRD52 ANXA2 ANXA5 ANXA6 AP1G1 AP2A1 AP2M1 AP2S1 AP3M1 AP3S1 APC2 ARCN1 ARF3 ARF4 ARHGAP17 ARHGEF1 ARMC6 ARPC4 ASB6 ASMTL ASNS ATAD3B ATG4B ATIC ATP1A1 ATP2A3 ATP5F1A ATP5F1B ATP5F1C ATP5MF ATP5MG ATP5PB ATP6V0D1 ATP6V1A ATXN10 AURKA AURKAIP1 AURKB AVPR1B BAG2 BAG6 BCL2L14 BCLAF1 BCR BIRC6 BLM BLMH BRAP BRAT1 BTBD2 BUB1 BUB1B BZW1 C1QBP C1orf35 CAD CALCOCO1 CAND1 CANX CAPZA1 CAPZB CCDC22 CCDC47 CCNB1 CCND2 CCT2 CCT3 CCT4 CCT5 CCT6A CCT7 CDC20 CDC23 CDK1 CDK3 CDK4 CDK5RAP2 CENPO CEP170 CHORDC1 CHTOP CKB CLTC CNOT1 CNOT3 CNOT8 COG2 COG4 COMMD2 COPA COPB1 COPB2 COPG1 COPG2 COPS3 COX6C CPNE1 CPSF3 CSE1L CSNK2A1 CTNND1 CTPS1 CYFIP2 CYP7A1 DARS1 DBN1 DCD DCP1A DCTN1 DCXR DDB1 DDOST DDX17 DDX20 DDX39B DDX3X DHRS7B DHX15 DHX30 DHX9 DNAJA1 DNM2 DOCK7 DOHH DPM1 DPP3 DRG1 DSC1 DSG1 DSP DUSP1 DUSP9 DVL2 DYNC1H1 ECPAS EDC4 EEF1A1 EEF1E1 EEF1G EEF2 EIF2B2 EIF2S1 EIF2S3 EIF3A EIF3B EIF3C EIF3D EIF3E EIF3F EIF3G EIF3I EIF3K EIF3L EIF4A1 EIF4E2 EIF4G1 EIF4G2 EIF5 ELMO1 EMD ENO1 EPRS1 ERCC6L ETFA EXOC2 EXOC6 FAF2 FAM194C FANCA FARSA FARSB FASN FBL FBXO7 FEM1A FLG FLG2 FLNA FLT4 FMR1 FUBP3 G3BP1 G3BP2 GALK1 GALT GANAB GAPDH GAPVD1 GBF1 GDI1 GEMIN4 GEMIN5 GET4 GLUL GLYATL1 GMPPA GNAS GNB1 GNL3 GOLGA2 GOT1 GSTM3 GTF3C3 GTF3C4 GTF3C5 H1-0 H1-3 H2AX H2BC12 HADHA HADHB HAX1 HDAC1 HDDC2 HDLBP HECTD1 HELZ HNRNPC HNRNPF HNRNPH1 HNRNPH2 HNRNPK HNRNPM HNRNPR HNRNPU HOOK1 HPRT1 HRNR HSP90AA1 HSP90AB1 HSPA5 HSPA8 HSPB1 HSPD1 HUWE1 IARS1 IFRD2 IGF2BP1 ILF2 ILF3 ILK INF2 INTS5 IPO4 IPO5 IPO7 IPO8 IPO9 IQCB1 IRAK1 IRS4 ISYNA1 JUP KARS1 KCMF1 KDM1A KDM5C KIF11 KIF18A KLHL11 KPLCE KPNA2 KPNA6 KPNB1 KPRP KRT1 KRT10 KRT14 KRT16 KRT18 KRT19 KRT2 KRT5 KRT6A KRT6B KRT78 KRT8 KRT9 LARP4 LARP4B LARS1 LAS1L LBR LDHA LDHB LPCAT1 LRCH3 LRRC40 LTA4H LUC7L LUC7L2 LUC7L3 MACROH2A1 MAD2L1 MAGED1 MAGED2 MAP1S MAPK14 MAPRE2 MATR3 MCM3 MCM7 MCMBP MID1 MKRN2 MMS19 MRI1 MRPL16 MRPS24 MSH2 MT-CO2 MTCH2 MTMR1 MTMR14 MTR MTREX MYBBP1A MYH10 MYH14 MYH9 MYL6 MYO1B MYO1C MYO1D MYO5A MYO6 NAA15 NAP1L1 NARS1 NAT10 NBAS NCAPD2 NCAPG NCAPH NCKIPSD NCOA4 NDUFB4 NDUFS1 NDUFS3 NDUFS7 NEFM NEK9 NFE2L1 NMT1 NOB1 NONO NOP56 NOP58 NPEPPS NPM1 NT5DC1 NUCLEOLIN NUP107 NUP133 NUP153 NUP155 NUP188 NUP205 NUP214 NUP37 NUP93 OBI1 OGA OGFR OGT OSGEP OSTC OTUB1 P4HA1 PABPC1 PAICS PCBP1 PCGF6 PCNA PDCD6 PDHB PDLIM7 PER1 PEX5 PFKM PFKP PGM3 PHB1 PHB2 PHF6 PHGDH PIK3R4 PKM PKP1 PLAA PLBD2 PNP PNPLA2 POLD1 POLD2 POLR1C POLR2A POLR2B PPP1CA PPP1R15A PPP2CA PPP2R1A PPP6C PPP6R1 PPP6R3 PRIM1 PRKAA1 PRKDC PRMT5 PRPF6 PRPF8 PSAT1 PSMA1 PSMA4 PSMA5 PSMB2 PSMB4 PSMC1 PSMC2 PSMC3 PSMC4 PSMC5 PSMD1 PSMD12 PSMD14 PSMD2 PSMD3 PSMD6 PSMD8 PTPN12 PUM1 PXN PYCR2 PYGL RAB10 RAB13 RAB35 RAB3GAP1 RAB3GAP2 RAB9A RABGGTB RABL2A RAC3 RALY RAN RANBP2 RANGAP1 RARS1 RBBP7 RBM39 RBM4 RBP3 RELA REPIN1 RFC2 RFC3 RFC5 RHOC RHOT2 RIC8A RIF1 RIMOC1 RIPK1 RNF34 RPL10 RPL10A RPL11 RPL13 RPL13A RPL14 RPL15 RPL17 RPL18 RPL18A RPL19 RPL21 RPL23 RPL24 RPL26 RPL27 RPL27A RPL28 RPL29 RPL3 RPL32 RPL34 RPL35 RPL35A RPL36A RPL37A RPL38 RPL4 RPL5 RPL6 RPL7 RPL7A RPL8 RPL9 RPLP0 RPN1 RPS10 RPS11 RPS13 RPS14 RPS15 RPS15A RPS16 RPS18 RPS19 RPS2 RPS23 RPS24 RPS25 RPS27 RPS27A RPS3 RPS3A RPS4X RPS5 RPS6 RPS7 RPS8 RPS9 RPSA RRAS2 RRM2 RUVBL2 S100A14 SACK1D SCAMP4 SCFD1 SCRIB SEC11A SEC23B SEC23IP SEC24B SEC61A1 SERBP1 SESN2 SF3A3 SF3B1 SF3B3 SFXN1 SGTA SH3GLB2 SLC16A1 SLC25A1 SLC25A10 SLC25A11 SLC25A13 SLC25A22 SLC25A3 SLC25A5 SLC25A6 SLC2A1 SLC3A2 SMC1A SMC2 SMC3 SMC4 SND1 SNRNP200 SNRPB SNX27 SPAG5 SPRR1B SPRR2G SPTLC1 SQSTM1 SREK1IP1 SRM SRP68 SRRM2 SRSF3 SRSF7 STAT1 STAT3 STAU1 STK36 STT3A STX18 STXBP2 SURF4 TARDBP TARS1 TBC1D13 TBCD TBK1 TBL3 TCP1 TECR TELO2 TERT TFIP11 TGM1 THOP1 THUMPD3 TIMM50 TIPRL TLN2 TMED10 TMEM33 TMEM97 TMOD3 TNPO1 TNPO2 TNPO3 TOM1 TOMM22 TP53 TPM3 TPM4 TRA2B TRABD TRAF2 TRAFD1 TRAPPC11 TRIM11 TRIM21 TRIM26 TRIM28 TRIM32 TRIP13 TRIP6 TSNAXIP1 TTC27 TTC38 TTK TTLL12 TUBA1B TUBA1C TUBB TUBB2B TUBB4B TUBB6 TUBGCP2 TUFM TUT4 TXNRD1 TYMS UBA1 UBAC2 UBAP2L UBE2Q1 UBR2 UBR4 UCK1 UMPS UPF1 UQCRC2 UQCRQ USP10 USP47 USP5 USP9X UTP18 VCP VCPIP1 VIM VPS16 VPS33A VPS51 VSNL1 WDR26 WDR6 WDR82 XPO1 XPO4 XPOT XRCC5 YWHAQ ZC3H7A ZC3HAV1 ZCCHC17 ZCCHC8 ZNF579 ZNF768 ZNF774 ZW10
Column: 41419_2025_8017_MOESM2_ESM.xlsx-PP1α_plus_NY-ESO-1-Unnamed_12

Paper: PMC12500907
